Paper: PMC8748810
Source: Rummagene, which extracts columns of genes from supplementary tables. Genes are given as human symbols even where the study used another organism, and not in the table's order.

Column: 41467_2021_27719_MOESM7_ESM.xlsx-SupFig9c_15-qRT-PCR
Caption: 1 µM primer mix, and performed using a C1000 Touch thermal cycler (CFX96 and CFX38**4**)  Supplementary Data 4
Genes (20): NNAT MEGF9 SOX11 TWIST2 KANSL2 RFX4 PHF23 HES7 SOX9 TERT GAPDH PRDM14 DPYSL5 EPHA1 UNC5B NR2F1 TMCC1 DLL1 TWIST1 ING4
